Paper: PMC10062615
Source: Rummagene, which extracts columns of genes from supplementary tables. Genes are given as human symbols even where the study used another organism, and not in the table's order.

Column: pone.0282921.s001.xlsx-Pathways_8h-Gene
Caption: (Fig 1C), which are consistent with macrophage polarization towards a classically activated phenotype (see **S1 File**)  List of differentially expressed genes that were up and down regulated following stimulation with NCEs or LPS.(XLSX)  Click here for additional data file
Genes (1054): ADI1 EHD4 PTPN3 KAT6B TNFSF12-TNFSF13 FBXO10 IL17RD BTG3 CHEK2 LY75 CAV1 MOCS1 MTSS1 SLC9A9 TPBG PALM3 BCL2A1 IKBKE SIRPB1 MYO5A TC2N DCHS1 AXL CLEC5A TFR2 ZNF652 TCP11L2 RAPGEF3 TIMM17A RUBCNL TNFRSF14 CERS6 LIPA IRAK3 MNT CENPA CA7 BEX2 ELL2 FAM117A ETFBKMT ABCA2 INPP4A PIANP PWWP2B BCL3 SELENBP1 SIRPB2 PRXL2C HLA-F IL18 MAGOHB BTBD17 MAPK11 SQSTM1 SGSH CYBB SH3BP5 IGF2BP1 SLAMF7 CD83 SRC MR1 BBS9 CD28 CXCR6 ITGAL NOTCH1 SLC38A12 RTTN PID1 FILIP1L SMPDL3B SBK2 TNFSF4 PADI4 MAB21L3 ABCC1 AKNA PALLD PIK3R2 SPTSSA ADGRE5 UBD PDK2 CXCL3 SMARCA2 SNX24 MEFV TMEM243 NOS2 PSAT1 APH1B KIF5A HACD4 EDN1 CEP128 TNFRSF10C DENND4C CLEC2D ZC3H12C TMSB4X MANSC1 CDC25B SP140 SCD LOX GPR160 HSPA1B SMIM14 NAMPT ANXA9 DHRS3 SLC46A3 SEL1L3 GBP6 PILRB ST3GAL3 RFX5 ADGRE3 LYL1 MYD88 SPRYD7 MAPKAPK2 NFKB1 SERPINA3 MTDH GNB5 SHISA3 CRACR2B AMOT TFEB GRAMD4 SLC18A1 CCR7 TNIP1 GPR132 PIERCE2 TEX2 LMO4 PTGS2 PKP4 MICALL2 CCDC50 CLEC1B RBM7 SLC2A8 GPR146 SESN1 TAPBP PSMA6 GFOD1 NLRX1 OAF POLA2 ADA GNG12 ORAI2 HYAL1 PLIN3 FNDC7 IGSF6 GGCT MAFF RELB SLC44A1 TEKTIP1 RNF11 SLAMF6 APPL1 ZDHHC14 ITGB5 ALDOC OSM DGLUCY ABTB1 LDLR SPACA6 INPP5J HLA-A ZBP1 DNMT1 DUSP16 C3orf80 SRGN TMEM150B MNDA NFKBIB CCL5 GAMT FLVCR1 CNR2 GPR141 GALC SKIL RASGRP3 CCDC69 ARHGEF10L SYT7 KIF19 KIAA0930 CSF3 BBS2 ARVCF CD69 ABCC3 HAUS5 CALCRL SBK1 HTR2B ZNF704 INSR THBD GCNT1 TNFSF15 EYA4 FGD4 CBX8 XAF1 HAUS4 TBC1D30 SERPINB2 DAAM1 RRAGD SHC2 UGCG CCDC86 VCAM1 CTU1 RCSD1 IL12A WDR90 RRS1 ZMYND15 DUSP9 MAPK8IP1 SLCO3A1 PGS1 PGCKA1 PDCD4 IFT122 ZNG1A TTC39C MALT1 PLSCR4 CMKLR1 NFKBIE SLC25A37 TBC1D8 YPEL3 NECTIN4 WDR19 DHRS9 PPP1R15A CNNM2 FAT3 RAB3GAP2 IRF1 ERP29 SOCS6 ITGB3 AQP11 CXCL2 MRTFB FMO5 CNKSR3 GBP4 PRDM1 SETD7 PARP9 IDH1 STUM XYLT1 UBE2F KIF3A RASSF5 PCGF2 IGSF11 TSPYL4 SLC35G2 CLMP YRDC CDC42EP3 FOS LAT P2RY1 CD300LB SLC26A11 RAB19 D2HGDH MRGPRE KNOP1 PIM3 ASPNAT MSRB2 PLCD1 EEF1A2 SLC30A6 RASGEF1A MMP3 MLKL NIM1K SPINT2 TANK IL1B IFNG CDC42EP2 RAB20 ASPH RAB3IP PLAUR HRC LPAR1 APBB1IP PDGFRB FYB1 CAPN15 CDKN2C TOP1 CD14 VMAC CYP7B1 EPS8 ARSG SOD2 TNFRSF9 CTDSP2 TRIM13 GDF15 MTPN SERPINB9 NFKB2 NEMP2 ABCG1 IL18RAP ADCY9 ICOSLG DDIT4 E2F2 GPR18 PSRC1 SYT11 TTC38 SIRT3 FBLIM1 CSTA TNFAIP2 PIK3IP1 ECHDC3 ZNF532 TENM4 CXCL6 JUN TREML2 GEM LPCAT2 FOXO3 ARMCX6 NAV2 ITPR1 SNX29 FPR1 ARRDC4 DDB2 TSGA13 AQP9 PSMD7 JUP SPRY1 LFNG PHLDA1 LRRC27 ZHX2 MS4A4A ATP23 CD40 HIF1A ACOT7 XKR8 TNFRSF18 DOT1L CCL2 KDM6B STIP1 TRIM16 CEBPA ANKH EBI3 MTURN OSBPL3 GCH1 TNNI2 ABCA1 ALAS1 GIMAP7 SNTB1 TLE6 ZDHHC2 SEPTIN11 TAP2 ADCY7 GPR155 PLET1 HTRA4 LARP1 TIMP1 BCL2L11 RASSF4 MXI1 PALB2 FAM78A FABP3 CERK SNTA1 KCNN4 CASP1 ZNF558 TMT1A OXCT1 DYRK2 AMZ1 DCBLD2 RASGEF1B SH3TC1 TXNRD1 KCNA3 PROCR FLNB ARHGAP9 DDX39A TNFAIP3 MKNK2 PPA1 TNS1 TEF RB1 SPACA9 STARD9 LCN2 TMEM71 SLC39A14 FRY SH3D19 EREG DGKG TUBB6 PDPN BPHL TRPM4 MFSD6 NEIL2 INHBA RNF24 LRRC59 TMEM82 PTPN12 REL FABP4 RNH1 CLEC4E KLHL9 SLC7A8 IFI35 ACOT9 RPGRIP1 PINK1 BMF SUSD3 SERINC5 NQO2 MAN2A2 TNF MSR1 MGAT5 TRIM62 EXOC3L4 N4BP2L1 LTA GZMB GIMAP4 FHL3 CDC45 EEF1E1 LRBA ITGB8 PARP8 SH2D1B RNASEL MET EPB41L1 TNFRSF8 PAQR7 CXCL9 LDHB PARP14 NCKAP5L STEAP3 H1-2 GPD2 MTUS1 ANGPT2 EEPD1 JPT2 GSAP CALHM6 MLLT6 NAA25 IQCK CITED4 ABRACL PORCN IFT140 SLC31A2 PSMA5 RAB11FIP1 ARHGAP25 PCMTD2 TARS3 CCL22 TNFSF13 HNMT ID4 SIGLEC5 TNFSF9 ALOX5AP VEGFA PDE4B PLA2G2E RNF14 TMEM86A LIF HIVEP3 PPFIA3 ZFYVE28 TPCN1 PTX3 TNFRSF1B XCL1 PLXNC1 TPM4 CSRP1 SLC15A3 BDH2 LTB SLC49A3 ATRIP PLAGL2 ADM SAMSN1 SH3BP4 AGO4 TNFRSF11B WDPCP SLC16A14 RNF144A SNX27 TXNL1 IL23A MOSPD3 SPRED1 IL6R FAS PHKA2 TIPE2 PNPLA7 PPARGC1A ABHD12 RHBDF2 JMY GMPPB LRP11 GMNN GPR84 ANTXR2 NPAS2 CAPN5 PRDX1 CEBPB ACRBP CKB ACSL1 TCHH CDK19 IQSEC1 GASK1B SGSM2 AOAH CIPC GPR157 EVA1B RCN1 CLCN7 SPEF2 CASP7 ARHGAP18 CD300A GIMAP6 CBR3 DRAM1 CAMP SIGLEC8 CBX7 FBXL20 ARHGAP15 SNX5 MARCKS CCDC88B SOAT1 HTR7 GPRC5B EPM2A PAQR8 CCL3 IL27 RERE FOXO4 WDR62 PHLDA3 ARHGEF6 PRDX5 BATF RAB6B RAD51C NTNG2 KPNA3 CD38 DYNC2LI1 SH2D3C BHLHE40 TRAF2 SLC17A5 BOC SERPINE1 ARRDC3 MARCKSL1 PDK1 RCBTB2 ALDH1A3 YPEL2 TIFAB ADGRE1 OAS1 DAG1 MAP2K6 ZNF395 NFE2L1 TNRC6B SLC7A1 ARL11 DEPTOR RRP9 LCP2 SLC11A2 OAS3 TECPR1 PLXDC1 STX11 HCLS1 RHOV IL16 PENK ADGB CSF1 TMEM273 CD33 NIPAL3 CLCF1 GNAL CP MTFR2 LILRB4 GIMAP8 GALNT12 NFKBIZ PTPN22 PPP1R16B CASP4 KMT5C FCGR1A SUCLG2 RNF145 CMBL CST7 RBPJ PLD4 DAGLB APPL2 TBC1D2 ABCD1 HIP1 C1orf21 CLEC1A ABHD17C MBNL1 C5AR2 IL12B SNX20 FNIP2 GBGT1 DPYS RGL2 UPP1 SIPA1L2 NCK1 ACOX3 GPR85 STAT5A DOCK2 EPAS1 TMPRSS11B IRS2 C13orf42 EIF6 TAGAP RAMP1 CEMIP2 DENND3 LZTFL1 UBE2E2 JAG1 FUT7 EPHA4 RAB3D PACRG LMTK1 CPEB2 ABCA9 NAV1 ST3GAL5 BATF2 RNF144B OSBPL9 FBXO21 ACAA2 VPS13C RAN ADORA2A MMP19 PLAGL1 IL2RB ATP2A3 CEBPD TTYH2 SYNE1 GADD45G CDK20 VASP MT1X MAP3K1 AGO2 RASSF3 FOXP4 ARG2 PALM PSD SNX33 PSMD10 RAB32 EXT1 AK8 ARHGAP39 PLCB2 LAD1 VWF COL27A1 TMEM178A PSTPIP2 C1RL KLC4 MYCL CPD PGAP2 FOSL1 IL1RN SLC25A25 FPR2 PADI2 SPATA13 DOP1B RTP4 FAM161A ST6GAL1 POC1B KIFC3 ACOD1 ZDHHC18 SLC8B1 RASSF8 CFB MKI67 MCOLN2 ING4 CAMK1D IVD DLG3 ZBTB38 ENTPD1 H2AZ2 ESYT1 MMP2 SACK1F STAT1 MRTFA SLC36A1 SUOX RDM1 MISP3 CELA1 SLC37A2 THBS1 RASA3 TRAF1 SLC4A7 DHCR7 TAPBPL SNX32 GATA6 SLC6A12 SLC1A2 NRP2 METTL15 PRKAR1B MICAL1 PLA2G4A UBE2L6 PPP4R2 CA13 MTMR7 CLEC4A IL17RA BPIFC NOD2 LRRC8C IMPA2 LPIN1 PPFIA4 ARMC2 GSN MLLT3 F3 HAL GAS6 ANKRD66 C11orf24 CARD11 LPAR5 CXCL13 ENGASE ITPR2 TST SMYD3 UBALD1 MRPL52 CCDC71L RASSF2 NFKBIA RCL1 FLRT3 P2RY10 EEIG2 ALDH9A1 CD274 SLFN12L NLRC5 GBP2 C19orf33 PDGFA ARMC9 PTPN18 DENR ST3GAL1 NLRP1 TMOD1 ADCY3 SULF2 CD109 MOSPD1 SLAMF1 TRIP13 BACH2 CCL4L2 CYB561 ETS2 SUSD6 RIOX2 GYG1 SYNE3 C3 SAXO6 C1R PCP4L1 RFC2 TMEM65 MRGPRX2 MICU3 PLPP1 SOCS3 PHKA1 OR2V1 PADI3 IL17A CALCOCO1 ITGA6 RND3 MMP14 RAMP3 RIPOR3 ABTB2 TSC22D3 VCAN PLAU SEMA4A ASNS NUPR1 SELENOH HCAR3 DUSP6 ASB4 INKA2 HAVCR2 ECE1 DNMT3A PNPLA2 MIS18A EHD1 LRRC39 LYN MOB3B RNASET2 ADAM8 SPPL2A MXD4 PSME2 LACC1 EPS8L1 MPST PYROXD2 N4BP1 TRMT10A TFDP2 NHSL3 GPR65 TLR1 JAK2 CXCL16 OLR1 AMPD3 RND1 RELA RGS18 CFLAR CCND2 ZFP36L2 RHOJ LPAR6 RAB7B PLA2G15 BTG1 POU2F2 GBP5 IRGM ENTREP3 RAB11FIP5 VSIR TAP1 ITGA5 DPPA3 EVI2B GALNT9 NCEH1 HEBP1 CD300E ZC3H12A S100A8 UBE2S JUNB IL4R RUNX2 RFFL FCGR3B CXCR4 RHBDF1 PDXK FNBP1L IL1A ETHE1 TBC1D32 SLC31A1 SH3BGRL2 NAT9 TGFBR2 FBXO36 TMA16 ERVFRD-1 SLPI TSPAN14 TRIM21 SLC2A6 APLF GCA CASTOR2 ACSF2 EYA1 DST RHPN2 PNP IL6 SLX4IP HCK RGS2 BIRC3 SNX10 AGMO ARV1 TLR6 PDE10A SLC7A11 HDAC5 NEURL2 ADAMTS4 HOPX KIF21B PILRA NOD1 PIK3AP1 BNIP3L AGTRAP NAAA PTGES TP53INP1 CCR9 TPRA1 LY86 PVR SIX1 GNA12 ICAM1 DTX2 CRYL1 RAB12 MSANTD3 TRERF1 ACP5 C21orf91 VSIG10L TIMD4 B3GNT8 LMLN PRUNE2 SCARF1 LRRC75A PCYOX1 H3C13 LRP1

Column: pone.0282921.s001.xlsx-Defense_Response-Unnamed_0
Genes (239): SH2D1B ADORA2A GBP6 CEBPA IL27 LTA SERPINB9 GRAMD4 FBXL20 GBP5 CSF1 SP140 IL17A TLR1 ICOSLG HYAL1 PTGES CEBPB TRIM13 TNFAIP3 CXCL13 BATF2 NLRP1 ZBP1 IL12A NAMPT ARG2 HCK TRIM21 CAMP IFNG PRDX1 RB1 NLRX1 TRIM62 OLR1 CCL5 IL12B PDCD4 FLNB AXL LCN2 ICAM1 CCL22 NUPR1 MAP2K6 SERINC5 TFR2 HIF1A MNDA NOTCH1 GBP2 TNIP1 PTPN22 CD300LB CXCL9 GZMB NFKB1 LYN NPAS2 CXCR6 JUN CYBB TANK MALT1 CLEC5A LRP1 PARP14 SYT11 PSMD10 STAT1 NLRC5 CD14 ADA CD300A RAB12 EDN1 APPL1 TNF C1R THBS1 ABCD1 FOSL1 CMKLR1 C5AR2 TREML2 ITGAL CCR7 FABP4 EREG GSN PRDM1 CD300E FPR1 BCL3 OAS1 CELA1 MAPKAPK2 IRAK3 GBP4 XAF1 PIK3AP1 RTP4 IL6R TNFRSF1B MAP3K1 IL4R GPRC5B FOS PENK TNFRSF14 IL18 SLAMF7 IL18RAP MCOLN2 OSM SERPINA3 SOCS6 ZC3H12A INHBA ABCC1 RAB20 PLA2G2E HDAC5 CD83 CXCL6 RELB CAMK1D TIMP1 PADI4 VCAM1 APPL2 CXCR4 NFKB2 FCGR1A NOD1 CERS6 LAT TIPE2 CXCL16 PARP9 MR1 IL1B IL1A RNASEL PTGS2 OAS3 CD28 CARD11 MMP3 BATF F3 SIRPB1 ADCY7 ACP5 CDK19 PSME2 IRGM HLA-F CFB BNIP3L AKNA LIPA C1RL JAK2 PSMA6 GCH1 REL PSMD7 CALCRL PRDX5 ADGRE5 CXCL3 SERPINE1 IL23A RAB7B NOD2 CDC42EP2 PSMA5 TLR6 SLAMF1 KDM6B SOCS3 CLEC4E CASP4 KCNN4 CST7 NFE2L1 CCDC88B HAVCR2 UBD SLPI BIRC3 ADM STAT5A NFKBIZ LDLR CNR2 NFKBIA PTX3 CXCL2 RBPJ SMPDL3B IFI35 FPR2 CLEC4A IL1RN CASP1 MYD88 ACOD1 DDIT4 IL17RA IKBKE XCL1 S100A8 CD40 NOS2 RELA ABHD12 MEFV TNFSF4 SLAMF6 CAV1 ADAM8 C3 TMSB4X CCR9 LY86 IL6 SRC TAP1 HSPA1B PVR CCL2 CCL3 CLEC1B LY75 IRF1 CLEC1A

Column: pone.0282921.s001.xlsx-Response_to_Cytokine-Unnamed_0
Genes (181): PTGES RELA F3 CLCF1 LIF FABP4 ACOD1 CD40 JUN AXL SERPINB2 PADI2 CEBPB PSMA5 GSN CXCL2 SRC HYAL1 SOCS3 TIMP1 TNFSF15 CASP4 CSF1 CASP1 IRF1 SPPL2A EREG CXCL9 TRIM21 LCN2 CD274 GCH1 RAB12 NLRC5 ACP5 TRIM62 RFFL IL1A XAF1 NOS2 MYD88 STAT5A CCR7 ICAM1 FPR1 STIP1 PID1 TNFRSF9 RAB20 EPS8 OAS3 PTGS2 IL12A FOSL1 NFKB2 ZFP36L2 RNASEL GAS6 GBP2 JAK2 GBP5 UGCG CCR9 SKIL JUNB CD38 KAT6B IRGM LOX MMP2 MT1X APPL2 VEGFA PARP14 PSMD10 PALM3 MNDA CDC42EP2 EBI3 HCK IL18RAP IL17RD PPARGC1A IL12B HNMT MAPKAPK2 HCLS1 MEFV TANK CCL22 NFKB1 FOXO3 BBS2 IL27 THBS1 IL18 TRAF2 PTPN12 OSM FOS LTB TNFAIP3 IL6 IL17A IL1B GBP6 ZBP1 CAV1 CXCL13 LTA CCL2 NOD2 APPL1 CXCL16 IL17RA FCGR1A PSMA6 TNFSF9 PARP9 CEBPA STAT1 MMP3 MAPK11 IRS2 RAB7B IL6R UBD CEBPD CXCR6 VCAM1 HSPA1B IFNG REL IL1RN TMSB4X XCL1 HLA-F IL23A IFI35 IRAK3 IKBKE CMKLR1 CXCL3 PSME2 NOD1 TNFSF4 EDN1 TRAF1 ACSL1 IL16 BIRC3 TNFRSF11B SNX10 RELB GBP4 BATF TNF FLNB OAS1 SOD2 ZC3H12A TNFRSF8 NRP2 CCL3 TNFRSF18 PTPN18 SQSTM1 TNFRSF1B H3C13 CXCR4 NFKBIA HIF1A TNFRSF14 CCL5 PDCD4 TNFSF13 IL4R PSMD7 IL2RB CXCL6 CD14

Column: pone.0282921.s001.xlsx-Response_to_Biotic_Stimulus-Unnamed_0
Genes (200): MYD88 CNR2 PLSCR4 TNF NFKB1 CXCR4 GRAMD4 TNFSF4 IL18RAP GBP4 SLAMF7 IL4R PARP14 NLRP1 PTGS2 STAT1 IL18 NLRC5 IL17A CDC42EP2 PRDX1 CCR7 RNASEL SOCS3 MNDA TLR1 PENK RELB HAVCR2 CCL22 TNFAIP3 SLC17A5 RBPJ MAP2K6 PRDM1 CAV1 CDK19 C3 LCN2 SMPDL3B NCK1 BCL2L11 CD40 ABCA1 IL12B ZC3H12A PPARGC1A HCK EDN1 SLAMF1 CFLAR RAB7B CCL3 GBP6 UBD PSMA6 CCL2 MTDH CLEC5A CD300E PSMD7 BNIP3L LY86 FPR2 BIRC3 MEFV HLA-F AXL CD14 CFB APPL1 PALM3 SLAMF6 IL6 RAB20 CEBPB ACOD1 EREG CYBB IL27 TNFRSF14 IFNG PDCD4 C1RL IL1B THBD PSMA5 GBP2 SERINC5 CXCL9 TIPE2 BATF CD300A C1R XAF1 NOD2 HYAL1 PARP9 TRIM62 GBP5 JUNB HSPA1B RTP4 NFKBIA TRIM21 TNIP1 RAB12 IRGM CASP4 JAK2 PDE4B BCL3 FOS TANK SERPINE1 IKBKE MAP3K1 CXCL13 GNG12 TRIM13 TREML2 IRAK3 ACP5 PSME2 OAS3 CLEC4A NOTCH1 CARD11 IL6R LTA LYN CXCL6 MAPKAPK2 ZBP1 SYT11 MCOLN2 ADAM8 PTPN22 MAPK11 PSMD10 GCH1 GZMB HNMT VCAM1 HDAC5 SH2D1B CSF3 PTX3 NFKB2 IL1RN MALT1 CAMP SRC SERPINB9 TLR6 ADM IL17RA CSF1 CD274 IL23A CXCL16 RELA BTBD17 PVR CCDC88B FABP4 XCL1 CD300LB CXCL3 GSN NOD1 FOSL1 JUN SIRPB1 FLNB OAS1 APPL2 NOS2 ARG2 PADI4 FCGR1A IL1A PTGES BATF2 ICAM1 NLRX1 MR1 IRF1 DDIT4 TNFRSF1B CASP1 SLPI CXCL2 CCL5 IL12A PIK3AP1 CLEC4E IFI35 NFKBIB S100A8

Column: pone.0282921.s001.xlsx-Inflammatory_response-Unnamed_0
Genes (140): IFNG CEBPA NLRX1 ABCC1 PSMA6 TLR1 ABHD12 FABP4 HIF1A APPL1 CCL22 NFKBIA CCL5 MAPKAPK2 BIRC3 RELB CST7 IL4R PTGES CEBPB PRDX5 MEFV MMP3 LTA SMPDL3B PIK3AP1 IL1A NOTCH1 IRGM REL AXL C5AR2 ADAM8 ADGRE5 TNF FPR2 TNFRSF1B ABCD1 NFKB1 TLR6 GPRC5B NOD1 TNIP1 RBPJ SOCS3 IL12B IL1RN CASP4 PTGS2 CASP1 TIPE2 SERPINA3 CXCL13 ADCY7 KDM6B SERPINE1 LDLR LYN RB1 S100A8 NFE2L1 IL27 HYAL1 IL1B CCL3 NOS2 CD14 IL17A IL6 ACP5 CXCL2 CXCL9 CCR7 CALCRL TIMP1 CXCR6 CDK19 CD40 F3 ICAM1 IL18 CXCL3 MYD88 NOD2 CD28 CMKLR1 NUPR1 HCK HAVCR2 LIPA PTX3 NFKB2 ITGAL GBP5 TMSB4X NAMPT LY86 JAK2 OLR1 VCAM1 CELA1 CSF1 CCL2 RELA PDCD4 ADORA2A IL6R AKNA LY75 JUN IL17RA THBS1 APPL2 CNR2 NLRP1 OSM TNFAIP3 CAMK1D HDAC5 ZC3H12A XCL1 LRP1 CXCR4 CERS6 C3 SYT11 PLA2G2E ADM LAT ADA ACOD1 CYBB IL18RAP IL23A NFKBIZ TNFSF4 CXCL6 FOS FPR1 TFR2

Column: pone.0282921.s001.xlsx-Reg_to_Response_to_Ext_Stimulu-Unnamed_0
Genes (162): PDCD4 TNIP1 TIPE2 IL1B CDK19 MAP2K6 IL6 IL23A SLAMF6 SMPDL3B GBP5 CD300A ACOD1 CNR2 CSF1 CCR7 ZBP1 NOS2 PLAU IL18 CD14 SH2D1B LRP1 NFKBIZ MALT1 TNFRSF1B SYT11 PARP14 ACP5 ZC3H12A OSM NLRC5 PARP9 IL18RAP THBD APPL2 NLRP1 ABCC1 IL12B CST7 HSPA1B MMP3 STAT1 IL16 PDGFA CAMK1D NLRX1 IFNG LDLR CMKLR1 NFKB1 PTPN22 ABCD1 APPL1 CXCR4 CASP1 PLAUR SLC8B1 HAVCR2 CXCL6 PIK3AP1 ANXA9 JAK2 GPRC5B MYD88 TNF PSMA6 XCL1 TNFSF4 CEBPB FPR2 CXCL13 RNASEL CCL5 SERPINE1 IL17RA F3 IRF1 PSME2 LPAR1 TANK NOTCH1 LY86 ABHD12 CLEC4E BBS2 RB1 EPHA4 NFE2L1 TGFBR2 IRGM CASP4 MET MNDA LYN C5AR2 TREML2 ADORA2A CARD11 EDN1 PVR CD28 VEGFA GRAMD4 HCK SCARF1 CCL3 PDPN ARG2 PTGS2 CALCRL ANGPT2 PSMD10 CAV1 RELB IL12A HLA-F RAB7B PDGFRB IL17A CEBPA PSMD7 THBS1 GAS6 ADAM8 ADCY7 MAP3K1 GPR18 MAPKAPK2 IL27 EREG SRC SERPINB2 SOCS3 NOD2 NOD1 IL6R C3 CCL2 CD109 TNFAIP3 SERPINB9 IKBKE BIRC3 TLR1 NUPR1 SEMA4A LTA IRAK3 RELA AKNA ADA TMSB4X CLEC4A NFKBIA PSMA5 S100A8 MEFV TLR6 PADI2 MTUS1 FABP4

Column: pone.0282921.s001.xlsx-Reg_Immune_System_Process-Unnamed_0
Genes (195): PADI2 FPR2 CD28 PIANP IRAK3 SERPINB9 FPR1 TNFSF13 FCGR1A MALT1 GBP5 NFKB1 TNF RELB SLAMF6 STAT1 RNASEL VSIR NLRX1 CAMK1D CLEC4A HLA-F CD14 EBI3 TNIP1 NFKBIZ TGFBR2 MAPKAPK2 RAB7B HCK CD83 IL12A PSMD7 FOS CD300LB SOCS3 CD300A H3C13 CCL3 NCK1 TNFRSF18 LDLR OSM CCL2 ITGAL GPRC5B TNFRSF14 HCLS1 ADA LIF ZBP1 C1R LYN TNFAIP3 PLA2G2E PIK3R2 ZFP36L2 CST7 MNDA RASSF2 CXCL6 PARP14 SLC8B1 TNFSF4 TNFRSF1B IRF1 PILRB MAP2K6 TANK TRAF2 SERPINE1 RB1 SIRPB1 IRGM SPPL2A ACOD1 EIF6 TREML2 TLR1 MMP14 GRAMD4 MAPK8IP1 CSF1 TLR6 IL6 ICOSLG SLC7A11 CD274 CD33 APPL1 BIRC3 IL1B LILRB4 TIPE2 PVR CLCF1 VCAM1 IFNG PILRA JUN THBS1 VEGFA ARG2 JAG1 IRS2 CCDC88B PRDM1 CD40 GPR18 GAS6 AGO4 PARP9 HIF1A FYB1 C5AR2 NFKBIA S100A8 SOCS6 IL4R IL12B RELA CEBPB INHBA SAMSN1 LCP2 ADAM8 ADCY7 NOD2 PSME2 SH2D1B CD300E EVI2B C3 HSPA1B ADORA2A IL6R CFB CLEC4E MTUS1 HAVCR2 NOTCH1 MAP3K1 IL18RAP CLEC2D PDE4B CMKLR1 XCL1 IKBKE CSF3 IL23A NLRC5 CCR7 NOD1 PTPN22 SYT11 TSC22D3 KCNN4 ICAM1 MYD88 CEBPA FOXO3 PSMA5 SMPDL3B LAT TNFSF9 GSN TNRC6B PNP PIK3AP1 IL17A EDN1 PSMD10 CAV1 CCL5 APPL2 SLAMF7 LOX TMEM178A C1RL ZC3H12A JAK2 TRPM4 LTA CARD11 AXL SRC CXCL13 TAPBPL CD38 IL27 PSMA6 CNR2 APLF IL18 EREG

Column: pone.0282921.s001.xlsx-Response_to_Oxygen_containing_c-Unnamed_0
Genes (192): NOS2 NOD1 MALT1 CXCL9 GCNT1 IL1A PDCD4 CEBPB ADCY7 LRP11 MMP2 PDGFRB CALCRL CCL3 PTPN22 THBS1 ITPR2 CAV1 CNR2 AQP9 MYD88 HYAL1 HTR7 CASTOR2 TNFRSF1B JAK2 CCL2 MTDH OXCT1 CD274 PIM3 CASP1 ACSL1 RGS2 IL12A TP53INP1 IL1B EPHA4 PTGS2 BCL2L11 ASNS TIMP1 TNFSF4 IL1RN IL18 CPEB2 TNF PIK3R2 RAB11FIP5 CDK19 MYO5A CBX8 CASP4 DNMT3A SMYD3 PDE4B APPL2 JUN JUNB PDK2 JUP CFLAR ANGPT2 PRKAR1B ACOD1 GNB5 CXCL2 SOCS3 FABP3 DAG1 NFKB1 GSN PINK1 RAMP3 CD14 RAB12 ADCY9 EREG CYBB CSF3 TNFAIP3 P2RY1 MMP19 CCR7 TLR6 GNAL CXCL6 INSR SOD2 NFKB2 NOTCH1 ADM BTG1 SH3BP4 TGFBR2 SRC IL12B PLSCR4 PPARGC1A CHEK2 CXCL13 LRP1 CCL5 GCH1 APPL1 PCGF2 GDF15 LDLR NLRP1 PTGES ABCC1 EIF6 FOXO3 ADA NFKBIA ACP5 DDIT4 LPIN1 RAPGEF3 TRIM16 NFKBIB CD40 RRAGD CD38 HTR2B LTA LY86 ZC3H12A LYN PID1 EDN1 EPS8 ICAM1 ABCA2 AGTRAP SETD7 HAVCR2 IRGM FOXO4 NCK1 PRDX1 NOD2 GNG12 TRPM4 SLPI VCAM1 IRAK3 FOSL1 HCK TRAF2 ABCA1 SLC1A2 HDAC5 IL6 SLC2A8 IL18RAP DNMT1 NFE2L1 RELA STAT1 NAMPT JAG1 S100A8 LARP1 PALM HNMT DENND4C THBD IRS2 PRDX5 LPAR1 SIX1 ADCY3 LCN2 SERPINE1 MAP2K6 AXL PALM3 GAS6 MMP3 INHBA MAPKAPK2 PENK SCD STAT5A MET FPR2 HIF1A KDM6B FOS SESN1 CXCL3

Column: pone.0282921.s001.xlsx-Cell_activation-Unnamed_0
Genes (175): PTX3 CCR7 NOD2 ICOSLG THBD CCL5 FUT7 FPR2 NFKB1 LFNG LCN2 IL12A LCP2 RBPJ TNF NAMPT CLEC4E UBD CD40 TNFSF9 HLA-F MMP14 JUN ADGRE5 CCL3 CLEC5A SLAMF7 ADAM8 CEBPA SNX27 APLF GPR84 HDAC5 TNFRSF18 TNFRSF14 APBB1IP PDGFA CNR2 SYT11 IL18 GSN FPR1 CCR9 IL4R SLAMF1 PLAUR ITPR1 IRS2 S100A8 LDLR OLR1 CSF1 GCA ALDOC RAB3D TGFBR2 SLAMF6 IL27 CAV1 TLR6 CEBPB PSMD7 CCL2 PDGFRB TNFAIP3 LYN HSPA1B XCL1 LMO4 IL17A BATF SOCS6 PRDM1 CAMP CD28 IL1B PDPN FCGR3B NFKBIZ SIGLEC5 CD14 TNFSF13 GNA12 TMT1A ARHGAP9 CLEC1B SAMSN1 THBS1 LRP1 TREML2 MAPK8IP1 ITPR2 IL12B RUNX2 C3 CLEC4A SIRPB1 PADI2 DOCK2 IL18RAP ADORA2A IL6 PTPN22 CD83 IL23A ZC3H12A CYBB CXCL6 LYL1 TSPAN14 EDN1 SRC DGKG IRF1 CD300A NFKB2 CST7 PLAU LILRB4 CD33 GYG1 ITGAL PLA2G2E PRDX1 JUP GAS6 PDXK BCL3 CSRP1 ZFP36L2 CARD11 MALT1 HAVCR2 VWF AXL P2RY1 IDH1 SLPI ICAM1 CD38 IFNG TNFRSF1B BATF2 SH2D1B RELB ADA SLC7A11 ADGRE3 TIPE2 EBI3 PSMA5 PNP GPR18 AMPD3 NCK1 LAT TIMP1 RNASET2 TLR1 TNFSF4 POU2F2 ARG2 SERPINA3 IL17RA INHBA CCDC88B ITGB3 CD274 MNDA MRGPRX2 VCAM1 JAK2 VSIR SEMA4A CLCF1

Column: pone.0282921.s001.xlsx-Reg_Multicel_Org_Process-Unnamed_0
Genes (192): ACSL1 EDN1 ANXA9 MCOLN2 AXL CELA1 TNFRSF1B MYD88 AMOT THBD PTGS2 IL6 LPIN1 IL1RN CSF3 TLR6 EPHA4 AGO2 IL17RA EBI3 IL18 MTDH HTR2B LTB FOS ITGB8 MAPK11 HCLS1 TNF INHBA NOD1 MAPKAPK2 CD274 PPP1R16B PPARGC1A BIRC3 CMKLR1 RB1 KDM6B CAMK1D NFKB2 CEBPB STAT5A ZBP1 CD38 IFNG ASB4 BBS2 CCDC88B CST7 HYAL1 APPL2 SULF2 TNFSF13 SCD APPL1 CEBPA VEGFA RAB7B SIX1 IL1A IRAK3 HLA-F GAS6 SRC IL17A CYBB CCR7 JAG1 TENM4 CEBPD NLRX1 PDGFA GADD45G EPAS1 IL1B BTG1 NOTCH1 HIF1A HSPA1B LPAR1 MNDA TGFBR2 LCN2 OSM IL6R MTPN RHOJ CCL3 LTA GBP5 FOXO3 SLAMF6 NLRP1 LYN CD40 NFKBIZ LILRB4 PNP JUP DAG1 CLCF1 VSIR IL23A MALT1 SOD2 CD14 IL12B TNFRSF14 GPRC5B TNFAIP3 MET SERPINE1 ZC3H12A PDE4B GATA6 LRP1 TMSB4X PTPN22 TNFSF9 CLEC4E GCH1 SKIL ITGB3 CD83 PLXNC1 TLR1 ADAM8 EVI2B LIF STAT1 ADM TRAF2 TNFRSF8 RELA CASP1 IRF1 BCL3 PDGFRB TRPM4 IL4R PENK XCL1 CSF1 NFKB1 SPRY1 SCARF1 RUNX2 THBS1 P2RY1 RGS2 TRIM16 CFLAR ADA CXCR4 HAVCR2 IQSEC1 NOD2 IL12A ITGA5 RBPJ TPBG ICAM1 ADORA2A CAV1 SEMA4A RAPGEF3 SNX5 FLRT3 ABCA1 IGSF11 ANGPT2 ITGA6 MRTFB MMP14 NCK1 EREG JAK2 IL27 CD28 C21orf91 F3 CARD11 NPAS2 JUN HRC CLEC5A TNFSF4 PDPN NRP2 C3 FABP4

Column: pone.0282921.s001.xlsx-Reg_Response_Stress-Unnamed_0
Genes (174): PARP9 SERPINB2 NAMPT CASP4 GADD45G TNF LRP1 PINK1 SERPINB9 NFKBIA STAT1 RELA TNFRSF1B PPP4R2 MAP2K6 NFE2L1 CD14 ZBP1 ABHD12 NOD1 THBS1 SLAMF1 PARP14 TLR6 CXCR4 TANK MMP3 PPP1R15A PSME2 CARD11 AKNA EEF1E1 RASSF2 ADAM8 SOCS3 PRDX1 IFNG CXCL6 APPL2 PVR SCARF1 HIF1A MNDA MAPK8IP1 PSMD10 SLC7A11 MET CCR7 CCL3 IL27 GCH1 MAP3K1 IRF1 FPR2 TGFBR2 CDK19 SRC IL18RAP IL12A PSMD7 EYA4 LDLR SKIL CASP1 TLR1 PDGFA OSM TRAF2 CLEC4A C3 CLEC4E IL1B GRAMD4 ARG2 NLRX1 VPS13C ADA SOD2 LTA ACP5 NUPR1 HCK PSMA5 ZC3H12A IL18 TIPE2 MYD88 IL23A NPAS2 EYA1 MAPKAPK2 VEGFA RB1 FABP4 THBD PDCD4 ERP29 ADCY7 IRGM SESN1 HSPA1B NCK1 CD300A S100A8 EPHA4 IL1A ANXA9 CD109 NFKBIZ IKBKE JAK2 SERPINE1 ABCD1 CST7 PIK3AP1 IL12B SYT11 TNIP1 CAV1 TMSB4X PTPN22 RELB HLA-F IL1RN PSMA6 NOS2 CBX8 NLRC5 CD28 EREG XCL1 TNFAIP3 SLAMF6 CHEK2 SH2D1B PDPN CNR2 IL17A NOD2 PENK CEBPA GPRC5B F3 NFKB1 APPL1 TREML2 BIRC3 MEFV FAS SPRED1 SMPDL3B YPEL3 IL6 PLAU ACOD1 RNASEL MALT1 PLAUR EDN1 HAVCR2 GBP5 PTGS2 ABCC1 IL17RA NLRP1 ADORA2A LYN IRAK3 CCL5 CALCRL CEBPB TNFSF4 RAB7B BCL2L11
